Paper: PMC12854012 (part 1 of 2)
Gene lists read by software from the paper's tables and supplementary files (Rummagene). Names were converted to human gene symbols, whatever the organism studied; row order is not kept.

Column: ART-78-152-s006.xlsx-SCT_assay_FindConservedMarkers-Unnamed_1
Genes (948): AAK1 ABCB1 ABI3 ACTB ACTG1 ACTN4 ACTR2 ACTR3 ADAT2 ADGRE5 ADGRG1 AHI1 AHNAK AHR AKAP9 AKNA ALDOA ALOX5AP ANAPC11 ANKRD12 ANKRD28 ANKRD36 ANKRD44 ANP32A ANP32B ANXA1 ANXA2 ANXA5 ANXA6 AOAH AP2S1 APMAP APOBEC3C APOBEC3G APRT AQP3 ARF1 ARF5 ARGLU1 ARHGAP15 ARHGAP9 ARHGDIA ARHGDIB ARID5B ARL3 ARL4C ARL6IP1 ARL6IP5 ARL6IP6 ARPC2 ARPC3 ARPC4 ARPC5 ARPC5L ASH1L ASPM ASXL2 ATF7IP2 ATP2B1 ATP2B4 ATP5F1B ATP5F1E ATP5IF1 ATP5MC2 ATP5MC3 ATP5ME ATP5MF ATP5MG ATP5MK ATP6V0C AURKB B2M BACC1 BANF1 BATF BBLN BCLAF1 BDP1 BHLHE40 BIN2 BIRC3 BLOC1S1 BLTP1 BPTF BRD2 BSG BST2 BTF3 BTG1 BTG2 BTN3A2 BUB3 BZW1 C12orf57 C12orf75 C19orf53 C1orf21 CALM1 CALM2 CALM3 CALR CAMK4 CAP1 CAPZA1 CAPZB CARD16 CARHSP1 CAST CBLB CCDC107 CCDC167 CCL3 CCL4 CCL4L2 CCL5 CCNA2 CCNB2 CCND2 CCND3 CCNH CCNI CCR4 CCR7 CD2 CD247 CD27 CD28 CD37 CD3D CD3E CD3G CD44 CD48 CD5 CD52 CD53 CD63 CD69 CD7 CD74 CD82 CD8A CD8B CD96 CD99 CDC14A CEMIP2 CENPH CENPM CEP78 CFL1 CFLAR CHCHD2 CHD8 CHN1 CHST12 CITED2 CKLF CKS1B CKS2 CLEC2B CLIC1 CLIC3 CMC1 CNN2 CNOT6L COMMD6 COPE CORO1A CORO1B COTL1 COX4I1 COX5A COX5B COX6A1 COX6B1 COX6C COX7A2 COX7B COX7C COX8A COXFA4 CREM CRIP1 CRIP2 CRTAM CSNK2B CSRNP1 CST7 CTLA4 CTSA CTSC CTSD CTSH CTSW CX3CR1 CXCL13 CXCR3 CXCR4 CXCR6 CYBA CYLD CYRIB CYSTM1 CYTH1 CYTIP DBI DCTN3 DDIT4 DDX17 DDX24 DDX39A DDX3X DDX5 DGKA DHFR DHRS7 DNAJA1 DNAJB1 DNAJB6 DNPH1 DOCK10 DOCK8 DOK2 DPP4 DRAP1 DSTN DUSP1 DUSP2 DUSP4 DUT DYNC1H1 DYNLL1 EBP EEF1A1 EEF1B2 EEF1D EEF1G EEF2 EFHD2 EIF1 EIF1B EIF3E EIF3F EIF3G EIF3H EIF3K EIF3L EIF4A1 EIF4B EIF4G2 EIF5A ELOB EMB EML4 EMP3 ENO1 EPB41 ERBIN ERH ERN1 ERP29 EVI2B EVL EWSR1 EZR FABP5 FAM177A1 FAU FCGR3A FCMR FCRL6 FGFBP2 FGR FKBP1A FLNA FLT3LG FOS FOSB FOXP1 FTH1 FTL FUS FXYD5 FXYD7 FYB1 FYN G3BP2 GADD45B GALM GAPDH GBP2 GBP5 GCC2 GIMAP4 GIMAP7 GK GLG1 GLIPR1 GLIPR2 GLRX GMFG GNA15 GNG2 GNG5 GNLY GNPTAB GOLGA4 GOLGB1 GPBP1 GPR174 GPR183 GPR65 GPRIN3 GPX4 GSTK1 GSTP1 GUK1 GYPC GZMA GZMB GZMH GZMK GZMM H1-2 H1-3 H1-4 H1-5 H2AC11 H2AC12 H2AC16 H2AC17 H2AZ1 H2AZ2 H2BC9 H3-3A H3-3B H3C2 H3C4 H4C3 HCLS1 HCST HERC2 HERPUD1 HIF1A HINT1 HLA-A HLA-B HLA-C HLA-DMA HLA-DPA1 HLA-DPB1 HLA-DQA1 HLA-DQB1 HLA-DRA HLA-DRB1 HLA-DRB5 HLA-E HLA-F HMGA1 HMGB1 HMGB2 HMGN1 HMGN2 HNRNPA1 HNRNPA2B1 HNRNPA3 HNRNPAB HNRNPR HOPX HP1BP3 HPRT1 HSP90AA1 HSP90AB1 HSPA1A HSPA1B HSPA5 HSPA8 HSPB1 HSPE1 ICAM3 ICOS ID2 IDH2 IDS IER2 IFI16 IFI27L2 IFI6 IFITM1 IFITM2 IFNAR2 IFNG IFT25 IGFLR1 IKZF3 IL10RA IL16 IL18RAP IL26 IL2RG IL32 IL7R INPP4B IQGAP1 IRF1 ISG20 ITGA4 ITGAE ITGB1 ITGB2 ITK ITM2A ITM2C ITPR2 IVNS1ABP JAML JPT1 JUN JUNB KDM5A KDM6B KIF22 KIFC1 KLF2 KLF3 KLF6 KLRB1 KLRD1 KLRG1 KLRK1 KMT2A KMT2E KPNA2 KRAS KRTCAP2 LAG3 LAPTM5 LAT LBH LCP1 LCP2 LDHA LDHB LEF1 LGALS1 LGALS3 LIMD2 LIME1 LIMS1 LITAF LMNA LMNB1 LNPEP LRRFIP1 LSM2 LSM7 LSP1 LST1 LTA LTB LY6E LY9 LYAR LYST MACF1 MAD2L1 MAD2L2 MAGEH1 MAL MAP4 MBNL1 MCL1 MCM7 MCUB MGAT4A MIF MKI67 MSN MT-ATP6 MT-CO1 MT-CO2 MT-CO3 MT-CYB MT-ND1 MT-ND2 MT-ND3 MT-ND4 MT-ND4L MT-ND5 MT-ND6 MT1E MT1X MT2A MTHFD2 MVP MYADM MYBL1 MYCBP2 MYH9 MYL12A MYL12B MYL6 MYO1G MZT1 N4BP2L2 NACA NASP NBAS NCAPG NCAPH NCKAP1L NCOR1 NCR3 NDFIP1 NDFIP2 NDUFA1 NDUFA10 NDUFA11 NDUFA13 NDUFA3 NDUFA6 NDUFB1 NDUFB2 NDUFB4 NDUFV2 NEDD8 NFATC2 NFATC3 NFKBIA NIBAN1 NIPBL NKG7 NKTR NME1 NME2 NOP53 NOSIP NPM1 NR3C1 NR4A1 NR4A2 NSD3 NUCKS1 NUSAP1 NUTF2 OASL OAZ1 OCIAD1 OGA OSTF1 P2RY10 PA2G4 PABPC1 PAG1 PAK2 PARK7 PARP1 PARP14 PARP4 PASK PAXX PBXIP1 PCLAF PCM1 PDCD1 PDCD4 PDCD5 PDE4B PDE4D PDIA3 PECAM1 PER1 PET100 PFDN5 PFN1 PGAM1 PGK1 PHB2 PHLDA1 PHTF2 PIK3R1 PIM2 PKM PLAAT4 PLAC8 PLEC PLEK PLK1 PLP2 PMAIP1 PNISR PNRC1 POLR2L PPDPF PPIA PPM1G PPP1CA PPP1R12A PPP1R15A PPP1R18 PPP2R5C PPP3CC PRDM1 PRDX1 PRDX2 PRDX5 PRF1 PRKAR1A PRKCH PRMT2 PRNP PRR13 PRRC2C PRSS23 PSAP PSMA2 PSMA5 PSMA6 PSMA7 PSMB10 PSMB2 PSMB3 PSMB6 PSMB8 PSMB9 PSME2 PTBP3 PTGER4 PTMA PTMS PTPN1 PTPN13 PTPN22 PTPN6 PTPN7 PTPRC PTTG1 PYHIN1 RAB11FIP1 RAB8B RAC2 RACK1 RAD21 RAN RANBP1 RANBP2 RAP1B RAPGEF6 RASSF5 RBM17 RBM25 RBPJ RBX1 RCAN3 REEP5 REL RESF1 RGCC RGS1 RGS10 RGS2 RHBDD2 RHOA RHOC RHOG RHOH RIPOR2 RNASEH2B RNASEK RNASET2 RNF125 RNF19A RNF213 ROMO1 RORA RPA3 RPL10 RPL10A RPL11 RPL12 RPL13 RPL13A RPL14 RPL15 RPL17 RPL18 RPL18A RPL19 RPL21 RPL22 RPL23 RPL23A RPL24 RPL26 RPL27 RPL27A RPL28 RPL29 RPL3 RPL30 RPL31 RPL32 RPL34 RPL35 RPL35A RPL36 RPL36A RPL36AL RPL37 RPL37A RPL38 RPL39 RPL4 RPL41 RPL5 RPL6 RPL7 RPL7A RPL8 RPL9 RPLP0 RPLP1 RPLP2 RPS11 RPS12 RPS13 RPS14 RPS15 RPS15A RPS16 RPS17 RPS18 RPS19 RPS2 RPS20 RPS21 RPS23 RPS24 RPS25 RPS26 RPS27 RPS27A RPS28 RPS29 RPS3 RPS3A RPS4X RPS5 RPS6 RPS7 RPS8 RPS9 RPSA RRM2 RSRP1 RTKN2 RUNX3 S100A10 S100A11 S100A4 S100A6 S1PR1 S1PR5 SAMHD1 SAMSN1 SARAF SAT1 SATB1 SBDS SCP2 SDCBP SEC11C SEC61B SELENOH SELENOK SELENOW SELL SELPLG SEM1 SEPTIN6 SEPTIN7 SEPTIN9 SERBP1 SERF2 SERINC1 SERP1 SERTAD1 SETX SF3B1 SFPQ SGK1 SH2D1A SH3BGRL3 SH3KBP1 SH3YL1 SIT1 SKAP1 SLA SLA2 SLAMF1 SLC25A5 SLC25A6 SLC27A2 SLC2A3 SLC3A2 SLC4A10 SLC7A5 SLF1 SLFN5 SMARCA2 SMCO4 SNRPA SNRPA1 SNRPB SNRPD2 SNRPF SNX9 SOD1 SON SPCS2 SPN SPOCK2 SPON2 SPTAN1 SPTBN1 SPTY2D1 SQSTM1 SRGN SRSF5 SRSF7 SSR4 STAT1 STING1 STK10 STK17A STK17B STK38 STK4 STMN1 SUB1 SUMO1 SUMO2 SURF4 SYNE1 SYNE2 SYTL2 SYTL3 TAF15 TAGAP TAGLN2 TANK TAX1BP1 TC2N TCF7 TECR TENT5C TFRC TGFBR3 TGOLN2 TIGIT TIMP1 TK1 TLE5 TLK1 TMA7 TMBIM6 TMEM123 TMEM167A TMEM50A TMPO TMSB10 TMSB4X TNF TNFAIP3 TNFRSF18 TNFRSF1B TNFRSF4 TNFSF10 TOB1 TOMM7 TOP2A TOX TPI1 TPM3 TPM4 TPST2 TPT1 TPX2 TRAT1 TSC22D3 TSEN54 TSPAN2 TSPAN32 TSPO TSPYL2 TTC38 TUBA1A TUBA1B TUBA4A TUBB TUBB4B TXN TXNDC17 TXNIP TYMP TYMS TYROBP UBA52 UBB UBC UBE2C UBE2D2 UBE2F UBE2L6 UBE2T UBL5 UCP2 UGP2 UQCR10 UQCR11 UQCRB UTRN VCP VDAC1 VIM VPS13C WDR1 WDR83OS WIPF1 WNK1 XRCC6 YBX1 YPEL5 YWHAB YWHAQ YWHAZ ZBED2 ZC3HAV1 ZEB2 ZFP36 ZFP36L1 ZFP36L2 ZNF331 ZNF638 ZNF683 ZNRF1 ZYX

Column: ART-78-152-s001.xlsx-FindMarkers-Results_of_FindMarkers_i_e_pools_all_cells_from_all_patients
Genes (766): ABI3 ACAP1 ACP5 ACP6 ACTB ACTG1 ACTN4 ACTR2 ACTR3 ADAM12 ADAM19 ADAM8 ADGRE5 ADGRG1 AHI1 AHNAK AHR AHSA1 AKAP13 ALG13 ALKBH7 ALOX5AP ANKRD10 ANKRD28 ANKRD44 ANP32E ANXA1 ANXA5 AOAH APRT AQP3 AREG ARHGAP18 ARHGDIB ARHGEF6 ARHGEF7 ARID5A ARID5B ARL3 ARL4C ARL6IP5 ARPC3 ASXL1 ASXL2 ATF3 ATF7IP2 ATP2B1 ATP2B4 ATP5F1E ATP5ME ATP5MK ATP6AP1 ATP6V0C ATP6V1G1 B2M BAG3 BATF BBLN BCL2L11 BHLHE40 BIRC3 BLM BMAL1 BST2 BTF3 BTG1 BTG2 C12orf57 C12orf75 CACYBP CALCOCO2 CALM1 CALM2 CALR CANX CAP1 CAPG CAPZB CARD16 CASS4 CBLB CCAR1 CCDC107 CCDC85B CCL20 CCL3 CCL4 CCL4L2 CCL5 CCR6 CCR7 CD2 CD226 CD3D CD3E CD3G CD52 CD6 CD63 CD69 CD7 CD70 CD74 CD82 CD83 CD8A CD9 CD96 CD99 CDC42EP3 CFLAR CGAS CHMP1B CHN1 CHORDC1 CIB1 CKLF CLDND1 CLEC2B CLEC2D CMC1 CMTM7 COMMD6 COTL1 COX7C CPD CREBZF CREM CRIP1 CRIP2 CRTAM CRYBG1 CSF1 CST7 CSTB CTLA4 CTNNA1 CTSA CTSB CTSC CTSD CTSH CTSW CXCL13 CXCR3 CXCR4 CXCR6 CYBA CYBC1 CYTIP DAZAP2 DCP2 DDIT4 DDX3Y DDX5 DEF6 DNAJA1 DNAJB1 DNAJB4 DNAJB6 DNPH1 DOK2 DUSP1 DUSP10 DUSP16 DUSP2 DUSP4 EEF1A1 EEF1B2 EEF1D EHD4 EID1 EIF1 EIF1AX EIF3E EIF3F EIF4B EIF5 ELF1 ELK3 EML4 EMP3 ENC1 ENO1 ENTPD1 ERN1 ERP29 EVL EWSR1 EZR F2R FAM177A1 FASLG FAU FCMR FKBP11 FKBP1A FKBP4 FOS FOSB FRMD4B FTH1 FTL FURIN FUT7 FYB1 GADD45B GADD45G GALM GALNT2 GAPDH GBP1 GBP2 GBP3 GBP5 GDE1 GEM GIMAP4 GIMAP7 GK GLA GLIPR1 GLIPR2 GLO1 GLUL GNA15 GNLY GOLGA7 GPAT3 GPBP1 GPI GPR171 GPR183 GPR65 GPRIN3 GSTP1 GTF2B GTF3A GUK1 GYPC GZMA GZMB GZMK GZMM H2AC6 H3-3B H4C3 HAPLN3 HAVCR2 HCLS1 HCST HDLBP HERPUD1 HIF1A HINT1 HK1 HLA-DPA1 HLA-DPB1 HLA-DRA HLA-DRB1 HLA-DRB5 HLA-F HM13 HMGB1 HMGB2 HNRNPA1 HNRNPA2B1 HNRNPA3 HNRNPU HOPX HPGD HSH2D HSP90AA1 HSP90AB1 HSP90B1 HSPA1A HSPA1B HSPA4 HSPA5 HSPA6 HSPA8 HSPB1 HSPD1 HSPE1 HSPH1 ICOS ID2 ID3 IDS IER3 IFI16 IFI44 IFI6 IFITM1 IFITM2 IFITM3 IFNG IGFLR1 IKZF3 IL12RB1 IL17A IL21R IL22 IL23R IL26 IL2RA IL2RB IL2RG IL32 INPP5D IQGAP1 IRF1 IRF4 IRF7 ISCA1 ISCU ISG15 ISG20 ITGA4 ITGAE ITGB1 ITGB2 ITGB7 ITK ITM2A ITM2B ITPR1 ITPRIPL1 JAK1 JAK3 JAML JARID2 JUN JUND KCNN4 KDM5B KDSR KIAA0319L KLF2 KLF3 KLF6 KLRB1 KLRC1 KLRG1 KRT10 LAG3 LAMP1 LAPTM5 LAX1 LAYN LCK LCP1 LDHA LEPROTL1 LGALS1 LGALS3 LGALS8 LIMA1 LIME1 LITAF LMNA LMO4 LPAR6 LPXN LRRN3 LSM2 LSP1 LTA LY6E LYAR MAGOH MAL MAP2K3 MAP3K8 MAST4 MATK MBNL1 MBNL2 MCL1 MCUB MGAT4A MGST3 MICAL2 MRPL18 MSC MSN MT-ATP6 MT-ATP8 MT-CO1 MT-CO2 MT-CO3 MT-CYB MT-ND1 MT-ND2 MT-ND3 MT-ND4 MT-ND5 MT-ND6 MT1E MT1X MT2A MTHFD2 MX1 MXD1 MYADM MYH9 MYL12B NABP1 NACA NAMPT NARF NBAS NCR3 NDFIP2 NDUFA3 NDUFS5 NDUFV2 NFAT5 NFKBIA NFKBIZ NIBAN1 NINJ1 NKG7 NMRK1 NONO NOP53 NR4A1 NR4A2 NRDC NUCB1 NUCLEOLIN OAS1 OAS2 OASL OAZ1 OGA OSTF1 P2RY8 PA2G4 PABPC1 PAG1 PARP1 PCBP1 PCM1 PDCD1 PDCD4 PDE4D PDE4DIP PDIA3 PDIA4 PDIA6 PET100 PFDN5 PFKFB3 PFN1 PGAM1 PGK1 PHLDA1 PHTF2 PIK3R1 PIM1 PIM2 PKM PLAAT4 PLCG2 PLEK PLIN2 PMAIP1 PNN PNRC1 POLR2L PPA1 PPDPF PPIF PPP1R12A PPP1R15A PPP1R2 PPP2R2B PPP4R2 PRDM1 PRDX1 PRDX5 PRF1 PRMT2 PRNP PRRC2C PSMA1 PSMA6 PSMB8 PSME2 PTGER4 PTGES3 PTMA PTMS PTPN1 PTPN13 PTPN22 PTPN7 PTTG1 RAB11FIP1 RAB27A RAB3GAP1 RAB8B RABAC1 RAC2 RACK1 RALGDS RAP1B RAPGEF6 RASAL3 RASD1 RASSF5 RBM8A RBMS1 RBPJ RFTN1 RGCC RGS1 RGS10 RGS2 RGS9 RHOB RHOH RIPOR2 RNASET2 RNF125 RNF213 RORA RPL10 RPL10A RPL11 RPL12 RPL13 RPL13A RPL14 RPL15 RPL17 RPL18 RPL18A RPL19 RPL21 RPL22 RPL23 RPL23A RPL24 RPL26 RPL27 RPL27A RPL28 RPL29 RPL3 RPL30 RPL31 RPL32 RPL34 RPL35 RPL35A RPL36 RPL36A RPL36AL RPL37 RPL37A RPL38 RPL39 RPL4 RPL41 RPL5 RPL6 RPL7 RPL7A RPL8 RPL9 RPLP0 RPLP1 RPLP2 RPS11 RPS12 RPS13 RPS14 RPS15 RPS15A RPS16 RPS17 RPS18 RPS19 RPS2 RPS20 RPS21 RPS23 RPS24 RPS25 RPS26 RPS27 RPS27A RPS28 RPS29 RPS3 RPS3A RPS4X RPS4Y1 RPS5 RPS6 RPS7 RPS8 RPS9 RPSA RSL24D1 RUNX1 RUNX2 RUNX3 S100A10 S100A11 S100A4 S100A6 S1PR1 SAMD3 SAMD9L SAP18 SARAF SASH3 SAT1 SDC4 SDCBP SDF2L1 SDF4 SEC14L1 SEC61G SECISBP2L SELENOK SELPLG SERBP1 SERF2 SERPINB9 SERPINH1 SERTAD1 SFXN1 SGK1 SH2D1A SH2D2A SIGIRR SIRPG SIT1 SKP1 SLA SLAMF1 SLC1A4 SLC1A5 SLC27A2 SLC2A3 SLC7A5 SMDT1 SMIM3 SNRPD2 SNX9 SOCS1 SOX4 SP100 SP110 SP140 SPOCK2 SPRY1 SPTAN1 SPTY2D1 SQOR SQSTM1 SRGAP3 SRGN SRSF2 SRSF4 SRSF5 SS18L2 STAM STAT1 STAT3 STIP1 STK17B STMN1 SUB1 SURF4 SUSD6 SYNE2 SYNGR2 SYTL2 SYTL3 TAGLN2 TANK TAX1BP1 TC2N TCF7 TCP1 TCTN3 TES TFRC TIFA TIPARP TLE5 TMA7 TMEM167A TMIGD2 TMPO TNF TNFAIP3 TNFAIP8 TNFRSF18 TNFRSF1B TNFRSF25 TNFRSF4 TNFRSF9 TNFSF10 TNFSF14 TNIP1 TNIP3 TNS3 TOB1 TOMM20 TOMM7 TPI1 TPM3 TPM4 TPT1 TRAF1 TRAF3IP3 TRIB2 TRIR TRMT112 TSC22D3 TSC22D4 TSHZ2 TSPYL2 TSTD1 TUBA1A TUBA1B TUBA4A TUBB TUBB4B TXN TYMP UBA52 UBB UBC UBE2V1 UBL5 UBXN4 UPP1 UQCR11 UQCRB UXT VAMP2 VIM VMP1 VPS13C WDR1 XAF1 XCL2 YPEL2 YPEL5 YWHAZ ZBED2 ZC3H12A ZEB2 ZFAND2A ZFP36 ZFP36L1 ZFP36L2 ZNRF1 ZYX

Column: ART-78-152-s001.xlsx-FindConservedMarkers-Results_of_FindConservedMarkers_i_e_identifies_genes_that_are_significantly_differentially_expressed_in_all_patients
Genes (191): ACTB ACTG1 ADGRE5 AHI1 AHNAK ALOX5AP ANXA1 BATF BST2 BTF3 BTG1 C12orf75 CACYBP CALM1 CCDC107 CCL20 CCL4 CCL5 CD3D CD52 CD82 CD96 CDKN1A CITED2 CLIC1 CMTM7 COMMD6 CREM CRIP1 CST7 CTLA4 CTSD CTSH CTSW CXCL13 CXCR6 DDIT4 DNAJB1 DNAJB4 DNPH1 DUSP1 DUSP4 EEF1A1 EEF1B2 EEF1D EIF1 EIF4B EZR FABP5 FCMR FTH1 FUT7 GADD45B GAPDH GBP2 GBP5 GIMAP4 GPR183 GZMA GZMB GZMH GZMK H2AZ1 H4C3 HIF1A HLA-E HSP90AB1 HSPA1A HSPA1B HSPB1 HSPD1 ID2 IDS IFNG IGFLR1 IL26 IL32 IL7R IRF1 ITGA4 ITGAE JAML JUNB KDSR LAG3 LAPTM5 LGALS1 LGALS3 LITAF LMO4 LTB MCL1 MT-CO1 MT-CO3 MT-ND1 MT-ND2 MT-ND3 MT-ND4 MT-ND5 MT2A MYADM NBAS NFKBIA NKG7 NR4A2 OSTF1 PGAM1 PHTF2 PIK3R1 PPP1R15A PRDX1 PTMS PTTG1 RBPJ RGS1 RGS10 RNF125 RNF213 RPL10 RPL13 RPL13A RPL14 RPL19 RPL21 RPL23A RPL26 RPL27 RPL27A RPL3 RPL30 RPL32 RPL35A RPL36AL RPL38 RPL39 RPL5 RPL6 RPL7A RPLP2 RPS12 RPS13 RPS14 RPS15A RPS18 RPS19 RPS20 RPS21 RPS23 RPS24 RPS25 RPS27 RPS27A RPS28 RPS29 RPS3 RPS3A RPS4X RPS5 RPS6 RPS7 RPS8 RPSA S100A11 S100A4 SARAF SAT1 SH3BGRL3 SIRPG SLA SLAMF1 SRGN STK17B SYTL2 TAGLN2 TMA7 TMSB10 TNFAIP3 TNFRSF18 TOB1 TOMM7 TPM4 TPT1 TSC22D3 TTC39C TUBB YWHAB YWHAQ YWHAZ ZFP36 ZFP36L2 ZNF331

Column: ART-78-152-s001.xlsx-Per_patient_FindMarkers-FindMarkers_was_performed_for_each_patient_separately
Genes (974): AAGAB AAK1 ABHD17A ABLIM1 ABT1 ACBD5 ACP5 ACTB ACTG1 ACTN4 ADAM12 ADAM19 ADD3 ADGRE5 ADGRG1 AHI1 AHR AHSA1 AIMP1 AKAP9 AKR1A1 ALKBH7 ALOX5AP AMD1 ANKRD10 ANKRD11 ANKRD28 ANKRD35 ANKRD37 ANKRD44 ANXA1 ANXA4 ANXA5 ANXA6 AOAH APMAP APOBEC3G AQP3 ARAP2 AREG ARF6 ARHGDIB ARHGEF12 ARHGEF6 ARHGEF9 ARID5B ARL3 ARL4A ARL6IP5 ARMCX6 ARPC1B ARPC3 ARPC5 ARRDC2 ASXL1 ATF3 ATF7IP2 ATP10D ATP1B1 ATP2B1 ATP5F1E ATP5MC1 ATP8A1 ATP8B2 ATP8B4 AUTS2 B2M BAG3 BATF BCAS4 BCL11B BCL2 BCL2L11 BCL3 BCL7C BIN2 BIRC3 BIRC6 BLM BLOC1S4 BMAL1 BNIP3 BRD2 BRD7 BRD9 BRI3 BST2 BTF3 BTG1 BTG2 C12orf75 C17orf75 C1RL C1orf21 CACYBP CALCOCO2 CALM1 CALM2 CALR CAMK1D CAMK4 CAND1 CAPG CAPZB CASS4 CAST CBFB CBL CBLB CCDC14 CCDC167 CCDC57 CCL20 CCL3 CCL4 CCL5 CCNG2 CCR6 CCR7 CCSER2 CD151 CD200R1 CD226 CD27 CD3D CD40LG CD55 CD63 CD69 CD7 CD70 CD81 CD82 CD83 CD84 CD9 CD96 CD99 CDC27 CDK17 CDKN1A CEBPB CELF2 CFL1 CFLAR CGAS CHCHD1 CHCHD10 CHD2 CHD3 CHMP1B CHMP4B CHN1 CIB1 CIRBP CISH CITED2 CKLF CKS2 CLDND1 CLEC2B CLECL1 CLIC3 CLK1 CLU CMTM3 CMTM7 CNOT6L COMMD6 CORO1A COTL1 COX4I1 COX5A CREBRF CREM CRIP1 CRIP2 CRYBG1 CSF1 CST7 CSTF2T CTDSP1 CTDSP2 CTLA4 CTNNA1 CTSA CTSB CTSD CTSH CX3CR1 CXCL13 CXCR3 CXCR4 CXCR6 CXorf38 CYBA CYCS CYTH1 CYTIP D2HGDH DAZAP1 DBN1 DCP2 DDIT4 DDT DDX3X DDX42 DDX5 DMD DNAJA1 DNAJB1 DNAJB4 DNAJB6 DNPH1 DRC9 DUSP1 DUSP10 DUSP16 DUSP2 DUSP4 DYNLL2 DYNLT1 E2F4 EEF1A1 EEF1B2 EEF1D EEF1G EEIG1 EGLN3 EGR1 EHD4 EIF1 EIF3F EIF3J EIF4B ELF1 ELK3 ELL2 EML4 EMP3 ENC1 ENPP4 ENTPD1 EOMES EPB41 EPC2 EPHA4 ERN1 ETS1 ETV1 ETV7 EVL EZR FABP5 FAM107B FAM177A1 FASLG FAU FBXO34 FBXO4 FCMR FCRL6 FEZ2 FGFBP2 FGL2 FHIP2A FKBP11 FKBP1A FKBP4 FKBP5 FKBP8 FLT3LG FMNL1 FNTA FOS FOSB FOSL2 FOXP1 FRMD4B FTH1 FURIN FUT7 FXYD5 FYN GADD45G GALC GALM GALNT2 GAPDH GBP1 GBP2 GBP5 GCC2 GCHFR GEM GGA2 GIMAP1 GIMAP4 GIMAP7 GK GLA GLDC GLIPR1 GLIPR2 GLO1 GLRX5 GLUL GNA15 GNLY GNPTAB GOLGA7 GOLGA8B GOLIM4 GPAT3 GPBP1 GPCPD1 GPR132 GPR15 GPR183 GPR25 GPR65 GPS2 GRAMD1A GRK6 GSPT1 GTF3A GZMA GZMB GZMH GZMK GZMM H2AJ H2AZ1 H2AZ2 H2BC15 H3-3B H4C3 HAPLN3 HAUS3 HAVCR2 HCST HERPUD1 HGSNAT HIF1A HINT1 HLA-A HLA-B HLA-C HLA-DPB1 HLA-DQA1 HLA-DQB1 HLA-DRA HLA-DRB1 HLA-DRB5 HLA-E HLA-F HLF HMGN1 HNRNPA1 HNRNPDL HNRNPUL1 HPGD HSD17B11 HSD17B7 HSH2D HSP90AA1 HSP90AB1 HSPA1A HSPA1B HSPA2 HSPA4 HSPA6 HSPA8 HSPB1 HSPD1 HSPE1 HSPH1 ICAM2 ICE1 ICOS ID2 ID3 IDS IER3 IFI16 IFI27L2 IFI44 IFI6 IFITM2 IFITM3 IFNG IGFLR1 IL10RA IL16 IL17A IL17F IL18RAP IL22 IL23R IL26 IL2RA IL32 IL7R IL9R INO80 INPP4A IQGAP1 IRF1 IRF4 IRF7 ISCA1 ISCA2 ISG15 ITGA4 ITGA6 ITGAE ITGB1 ITGB2 ITPR1 IVNS1ABP JAK1 JAML JMY JOSD1 JUN JUNB JUND KCNN4 KDM5B KDSR KHDC4 KIF2A KLF12 KLF2 KLF3 KLF6 KLRB1 KLRC1 KLRC3 KLRC4 KLRD1 KLRG1 KLRK1 KRAS KRT10 LAG3 LAPTM5 LAYN LBH LDAH LDHB LEPROTL1 LGALS1 LGALS3 LIMA1 LIMD2 LIME1 LITAF LIX1L LMCD1 LMO4 LPAR6 LPXN LRIG1 LRRN3 LSM2 LSP1 LST1 LTA LTB LUC7L3 LY6E LYAR MAD2L2 MAGOH MALT1 MAP2K2 MAST4 MATK MCAM MCL1 MCUB MFF MGAT4A MICAL2 MPC1 MPZL3 MRPL18 MRPL45 MRPL54 MRTFA MSC MSI2 MT-ATP6 MT-ATP8 MT-CO1 MT-CO2 MT-CO3 MT-CYB MT-ND1 MT-ND2 MT-ND3 MT-ND4 MT-ND5 MT2A MTHFD2 MX1 MXD1 MYADM MYBL1 MYL12B MYL6B MYO7A MZT2A MZT2B NAA50 NACA NAMPT NARF NBAS NCF1 NCR3 NDFIP2 NDUFA3 NDUFS5 NDUFV2 NENF NFATC2IP NFE2L2 NFKB1 NFKBIA NFKBIZ NHERF1 NIBAN1 NINJ1 NKG7 NMRK1 NOP53 NOTCH2 NR1D2 NR1H2 NR4A1 NR4A2 NSF NSMCE3 NTRK2 NUCB1 NUCLEOLIN OAS1 OASL OCIAD2 ODC1 ORAI1 OSTF1 OXA1L P2RY8 PABPC1 PANK2 PARP16 PASK PBX4 PCBP1 PCED1B PCK2 PCM1 PDCD1 PDCD4 PDCL3 PDE3B PDE4B PDE4D PDLIM4 PDZD8 PECAM1 PELI1 PER1 PFKFB3 PFN1 PGAM1 PGRMC2 PHLDA1 PHTF2 PIK3IP1 PIK3R1 PIK3R3 PIM1 PIM2 PITPNC1 PKM PLAAT3 PLAAT4 PLAC8 PLD1 PLEK PLEKHA2 PLIN2 PLPP5 PMAIP1 PNISR PNN PNRC1 PPIF PPP1R14B PPP1R15A PPP1R21 PPP2R2B PPP4R2 PRDM1 PRDX1 PRF1 PRKX PRMT2 PRMT7 PRNP PSIP1 PSME2 PTGER2 PTGER4 PTMA PTMS PTP4A2 PTPN13 PTPN4 PTPRA PTPRC PTPRN2 PTTG1 QKI R3HDM4 RAB22A RAB27A RAB33A RAB37 RAB5IF RAB8B RABL6 RAC2 RACK1 RALGAPA1 RASA3 RASA4 RASD1 RASGRP2 RASSF3 RBM3 RBM38 RBM43 RBMS1 RBPJ RBSN RCBTB2 REL RETREG2 RFTN1 RGCC RGS1 RGS10 RGS2 RGS9 RHOB RIN3 RIPOR2 RNF125 RNF126 RNF166 RNF168 RNF187 RNF2 RNF213 RNF220 RORA RORC RPL10 RPL10A RPL11 RPL12 RPL13 RPL13A RPL14 RPL17 RPL18 RPL18A RPL19 RPL21 RPL22 RPL23 RPL23A RPL24 RPL26 RPL27 RPL27A RPL28 RPL29 RPL3 RPL30 RPL31 RPL32 RPL34 RPL35 RPL35A RPL36 RPL36A RPL36AL RPL37 RPL37A RPL38 RPL39 RPL4 RPL41 RPL5 RPL6 RPL7 RPL7A RPL8 RPL9 RPLP0 RPLP1 RPLP2 RPS11 RPS12 RPS13 RPS14 RPS15 RPS15A RPS16 RPS18 RPS19 RPS2 RPS20 RPS21 RPS23 RPS24 RPS25 RPS26 RPS27 RPS27A RPS28 RPS29 RPS3 RPS3A RPS4X RPS4Y1 RPS5 RPS6 RPS7 RPS8 RPS9 RPSA RSL24D1 RSRP1 RTF1 RUNX2 S100A10 S100A11 S100A4 S100A6 S100PBP S1PR1 S1PR4 SAAL1 SACM1L SAMD3 SAMHD1 SAMSN1 SARAF SAT1 SATB1 SC5D SCAF11 SCAI SDC4 SDCBP SECISBP2L SELENOK SERF2 SERPINH1 SET SETD2 SF1 SFPQ SFXN1 SH3BGRL3 SIPA1 SIRPG SIT1 SKIL SLA SLAMF1 SLAMF7 SLC16A7 SLC1A4 SLC1A5 SLC25A5 SLC25A6 SLC27A2 SLC2A1 SLC2A3 SLC2A4RG SLC35E3 SLC38A1 SLC38A2 SLC38A6 SLC5A3 SLC7A5 SMAD7 SMAP2 SMCO4 SMDT1 SMIM3 SNF8 SNRK SNRPD2 SNX3 SNX9 SOCS1 SORL1 SOS1 SOX4 SOX5 SPG11 SPINT2 SPNS3 SPOCK2 SPRY1 SPTBN1 SPTY2D1 SQSTM1 SRGAP3 SRGN SRM SRRM2 SRSF5 SRSF9 SSBP4 SSR2 STAM STAT1 STAT3 STAT4 STIM2 STIP1 STK17A STK17B STK38 STK4 STT3B STUB1 SUGP2 SUN2 SURF4 SUSD6 SYNC SYNE1 SYNE2 SYNE3 SYNGR2 SYPL1 SYTL2 SYTL3 TAGLN2 TANK TASOR2 TC2N TCF7 TENT5C TES TFRC TGFB1 TGS1 TIFA TIMP1 TIPARP TLE4 TLE5 TLN1 TMA7 TMED3 TMEM117 TMEM167A TMEM248 TMIGD2 TMSB10 TNF TNFAIP3 TNFRSF18 TNFRSF25 TNFRSF4 TNFRSF9 TNFSF10 TNFSF12 TNFSF14 TNIP3 TNKS2 TNRC6B TNS3 TOB1 TOMM20 TOMM7 TP63 TPGS1 TPI1 TPM4 TPT1 TRAF1 TRAF3IP3 TRAT1 TRERF1 TRIB2 TRIM69 TRIR TSC22D3 TSHZ2 TSPAN2 TSPO TSPYL2 TSR3 TTC39C TUBA1A TUBB TUBB4B TXNIP TXNL4A TYK2 TYMP UBA52 UBALD2 UBB UBC UBE2B UBE2D3 UBE2Q2 UBE2S UBN1 UGCG UNC13D UPP1 UQCC6 URI1 USB1 USP9Y UTP20 VAMP2 VCF1 VDR VIM WASF2 WDR1 WIPI2 WTAP YBX1 YBX3 YIPF5 YPEL2 YPEL3 YPEL5 YWHAZ ZBED2 ZBTB20 ZC2HC1A ZC3H12A ZC3HAV1 ZFAND2A ZFAND5 ZFP36 ZFP36L1 ZFP36L2 ZMYM2 ZMYM5 ZNF101 ZNF292 ZNF331 ZNF580 ZNF683 ZNRF1

Column: ART-78-152-s011.xlsx-FindMarkers-Results_of_FindMarkers_i_e_pools_all_cells_from_all_patients
Genes (1366): ABHD3 ABI1 ABI3 ACADVL ACAP1 ACAP2 ACOT9 ACP1 ACP5 ACP6 ACSL4 ACTB ACTG1 ACTN4 ACTR1A ACTR2 ACTR3 ADAM12 ADAM8 ADAR ADH5 ADRM1 AFF4 AFTPH AGTRAP AHNAK AHR AHSA1 AIP AKAP13 AKAP9 AKIP1 AKIRIN2 AKNA AKR1A1 ALDOA ALG13 ALKBH7 ALOX5AP ANKRD10 ANKRD44 ANP32A ANP32E ANXA1 ANXA11 ANXA2 ANXA2R ANXA5 ANXA6 ANXA7 AP1M1 AP2M1 APBB1IP APOBEC3C APOL6 AREG ARF5 ARGLU1 ARHGAP25 ARHGAP30 ARHGAP4 ARHGDIA ARHGDIB ARHGEF12 ARHGEF6 ARHGEF9 ARID5A ARID5B ARL3 ARL4A ARL6IP1 ARL6IP5 ARPC1B ARPC2 ARPC3 ARPC4 ARPC5 ARPC5L ASXL1 ASXL2 ATF3 ATP1B1 ATP2B1 ATP2B4 ATP5F1A ATP5F1B ATP5F1C ATP5F1D ATP5F1E ATP5IF1 ATP5MC1 ATP5MC3 ATP5PB ATP6V0B ATP6V0C ATP6V1E1 ATRX AURKAIP1 B4GALT1 BACC1 BAG3 BAK1 BANF1 BATF BAZ1A BAZ2A BBLN BCAP29 BCL2L1 BCL2L11 BEX2 BEX3 BHLHE40 BIN1 BIRC3 BLM BMAL1 BPTF BRMS1 BSG BST2 BTF3 BTG1 BTG2 BTN3A2 BUB3 C11orf58 C12orf57 C16orf54 C21orf91 CA5B CACYBP CALCOCO2 CALM1 CALM2 CALM3 CALR CANX CAP1 CAPN2 CAPRIN1 CAPZA1 CAPZB CARD16 CARS1 CASP1 CBLB CBX3 CCAR1 CCDC107 CCDC141 CCL20 CCL5 CCND2 CCR4 CCR6 CCR7 CCR8 CCT4 CCT5 CCT6A CCT7 CCT8 CD151 CD164 CD247 CD27 CD28 CD3D CD3E CD3G CD4 CD44 CD46 CD5 CD52 CD55 CD58 CD6 CD63 CD69 CD7 CD70 CD74 CD79B CD82 CD83 CD84 CD96 CDC37 CDC42 CDC42EP3 CDC42SE2 CELF2 CFL1 CFLAR CGAS CHCHD1 CHCHD10 CHD2 CHD4 CHD8 CHMP1B CHMP2A CHMP4A CHMP5 CHORDC1 CIAO1 CIB1 CISH CITED2 CKAP2 CLDND1 CLEC2B CLEC2D CLIC1 CLINT1 CLIP1 CMTM6 CNIH1 CNN2 COMMD3 COMMD6 COPE COPS6 COPZ1 CORO1A CORO1B COTL1 COX4I1 COX5A COX5B COX6A1 COX6B1 COX6C COX7C COX8A CPD CPNE3 CREB1 CREM CRIP1 CRIP2 CRYBG1 CS CSDE1 CSF1 CSGALNACT1 CSK CSNK1A1 CSNK1D CSNK2B CST7 CTLA4 CTNNA1 CTSA CTSC CTSD CTSH CTSS CUL9 CUTA CXCL13 CXCR4 CXCR6 CYB5B CYB5R3 CYBA CYBC1 CYCS CYRIB CYTIP DAP3 DAPP1 DBI DBNL DCAF7 DCP2 DCPS DCTN3 DDB2 DDHD1 DDIT4 DDOST DDT DDX17 DDX39A DDX39B DDX3X DDX3Y DDX46 DDX6 DEF6 DENND1C DGKE DGUOK DNAJA1 DNAJA2 DNAJB1 DNAJB11 DNAJB4 DNAJB6 DNAJB9 DNAJC2 DNAJC7 DNAJC8 DNPH1 DOCK10 DOCK2 DOK2 DRAP1 DUSP1 DUSP10 DUSP16 DUSP4 DYNC1H1 ECH1 ECHDC1 ECHS1 EED EEF1A1 EEF1B2 EEF1D EEF1G EFHD2 EGR1 EID1 EIF1 EIF1AX EIF2AK2 EIF2S2 EIF3A EIF3E EIF3G EIF3L EIF4A1 EIF4A3 EIF4G2 EIF4H EIF5 EIF5A ELF1 ELK3 ELL2 ELOVL5 EMC4 EML4 ENO1 ENTPD1 EPHX2 EPSTI1 ESYT1 ETFB ETNK1 ETV7 EVL EWSR1 EXOC4 EZR F2R F5 FAAH2 FAM177A1 FAS FAU FBXO34 FCMR FDFT1 FERMT3 FGFR1OP2 FGL2 FKBP1A FKBP3 FKBP4 FLNA FNBP4 FOS FOSB FOXN3 FOXP3 FRMD4B FTH1 FUBP1 FURIN FUT7 FYB1 FYCO1 FYN G3BP1 GADD45B GALM GAPDH GATA3 GBP1 GBP2 GBP3 GBP4 GBP5 GCNT1 GDI2 GEM GET3 GGNBP2 GHITM GIMAP5 GIMAP7 GK GLA GLG1 GLIPR1 GLO1 GLRX GLRX3 GLUD1 GLUL GNA15 GNG2 GNG5 GNLY GNPDA1 GOLGA4 GOLGA8B GPBP1 GPCPD1 GPI GPR183 GPR65 GPR68 GPSM3 GRAP2 GRB2 GRINA GRN GRPEL2 GRSF1 GSDMD GSPT1 GSTO1 GTF2B GTF3A GTF3C6 GYG1 GZMA GZMB GZMK H1-3 H1-4 H2AC6 H2AJ H2AZ2 H3-3A H3-3B HADHA HADHB HAPLN3 HCFC1R1 HCLS1 HDIP1 HERC5 HERPUD1 HIF1A HINT1 HIVEP1 HK1 HLA-A HLA-B HLA-C HLA-DMA HLA-DPA1 HLA-DPB1 HLA-DQA1 HLA-DQA2 HLA-DQB1 HLA-DRB1 HLA-DRB5 HLA-E HLA-F HM13 HMGB1 HNRNPA1 HNRNPA2B1 HNRNPA3 HNRNPC HNRNPF HNRNPK HNRNPLL HNRNPM HNRNPR HNRNPU HNRNPUL1 HOPX HPGD HS3ST3B1 HSD17B10 HSD17B11 HSH2D HSP90AA1 HSP90AB1 HSP90B1 HSPA1A HSPA1B HSPA4 HSPA5 HSPA6 HSPA8 HSPB1 HSPD1 HSPE1 HSPH1 HTATIP2 HUWE1 HYOU1 ICAM3 ICOS ID2 ID3 IDI1 IER2 IFI16 IFI27L2 IFI35 IFI44 IFI6 IFIH1 IFITM3 IFNG IGFLR1 IK IKZF1 IKZF2 IKZF3 IL12RB1 IL16 IL21R IL2RA IL2RB IL2RG IL32 ILF2 ILF3 INPP4B INPP5D INSIG1 IQGAP1 IRF2 IRF7 IRF9 ISCA1 ISCU ISG15 ISG20 ISY1 ITGA4 ITGAE ITGAL ITGB1 ITGB2 ITK ITM2A ITM2C ITPR1 ITPRIPL1 ITSN2 JAK1 JAK3 JAML JARID2 JAZF1 JPT1 JUN JUNB JUND KCNN4 KDELR1 KDM5B KDSR KIAA0319L KIF5B KLF2 KLF3 KLF6 KLRB1 KMT2A KMT2E KPNB1 KRT10 LAIR2 LAMP1 LAMP2 LAP3 LAPTM5 LAT LAX1 LAYN LBH LCK LCP1 LCP2 LDHA LDHB LEF1 LEPROTL1 LGALS1 LGALS3 LGALS8 LGALS9 LIMA1 LMAN1 LMAN2 LMNA LMO4 LNPEP LPAR6 LPIN1 LPP LPXN LRBA LRPAP1 LRRFIP1 LSM14A LSM2 LSM6 LSP1 LTA LTB LUC7L3 LY6E LY75 LYST MAD1L1 MAD2L2 MAF MAGEH1 MAL MAN1A2 MAP2K3 MAP3K8 MAP4 MAP4K1 MAPRE2 MARCKSL1 MAT2B MBNL1 MBNL2 MBP MCL1 MCUB MDH1 MDH2 MED15 MGAT1 MICAL2 MIER1 MIIP MIS18BP1 MLF2 MLKL MOB3A MPHOSPH8 MRPL18 MRPL28 MRPL34 MRPL51 MRPL52 MRPS34 MRPS6 MSI2 MSN MT-ATP6 MT-ATP8 MT-CO1 MT-CO2 MT-CO3 MT-CYB MT-ND1 MT-ND2 MT-ND3 MT-ND4 MT1F MT1X MT2A MVP MX1 MX2 MYADM MYH9 MYL12B MYL6 MYO1G MZT2B NABP1 NACA NAMPT NANS NAP1L1 NAPA NARF NBAS NBPF15 NCF1 NCF4 NCKAP1L NCOR1 NDRG1 NDUFA13 NDUFA7 NDUFA9 NDUFAB1 NDUFB10 NDUFB6 NDUFB8 NDUFS2 NDUFS6 NDUFV1 NELL2 NEU1 NFAT5 NFKBIZ NHERF1 NIBAN1 NINJ1 NINJ2 NIPBL NKG7 NKTR NOL7 NONO NOP10 NOP53 NOP58 NOSIP NPEPPS NPM1 NR3C1 NR4A1 NR4A2 NRBP1 NRDC NUCB1 NUCKS1 NUDC NUDT5 NUMA1 OAS1 OAS2 OASL OGA OGDH OLA1 OPTN ORMDL1 ORMDL3 OS9 OSBPL8 OST4 OSTF1 OTUB1 OXA1L OXSR1 P2RY8 P4HB PA2G4 PABPC1 PAFAH1B1 PAFAH1B3 PAG1 PAK2 PAM PARK7 PARP1 PARP14 PARP9 PASK PBXIP1 PCBP1 PCED1B PCM1 PDCD1 PDCD4 PDCD6IP PDE4D PDIA3 PDIA4 PDIA6 PEBP1 PEF1 PELI1 PFDN5 PFKP PFN1 PGAM1 PGK1 PHF11 PHIP PHLDA1 PHLDA2 PHPT1 PHTF2 PIK3IP1 PIM1 PIM2 PIM3 PIN1 PITPNB PKM PLAAT4 PLAC8 PLEC PLEKHB2 PLEKHF1 PLIN2 PLP2 PMAIP1 PMF1 PML PMVK PNISR PNN PNRC1 POLD4 POLR1H POLR2E POLR2G POLR2L PPA1 PPDPF PPIA PPIB PPIF PPM1G PPM1K PPM1M PPP1CA PPP1R10 PPP1R12A PPP1R15A PPP1R18 PPP1R2 PPP1R7 PPP2R1A PPP2R2B PPP4C PPP4R2 PRDM1 PRDM2 PRDX1 PRDX2 PRDX3 PRDX4 PRDX5 PRF1 PRKAR1A PRMT1 PRNP PRP4K PRPF40A PRR13 PRRC2B PRRC2C PSAP PSMA1 PSMA2 PSMA3 PSMA4 PSMA5 PSMA6 PSMA7 PSMB1 PSMB10 PSMB2 PSMB3 PSMB6 PSMB8 PSMB9 PSMC2 PSMC3 PSMC5 PSMD1 PSMD11 PSMD12 PSMD2 PSMD4 PSMD7 PSMD8 PSME1 PSME2 PSMF1 PTBP1 PTGER2 PTGER4 PTGES3 PTMA PTPN1 PTPN13 PTPN2 PTPN22 PTPN7 PTPRC PTPRCAP PTTG1 PUF60 PYCARD PYHIN1 RAB10 RAB11A RAB11FIP1 RAB14 RAB1B RAB27A RAB2A RAB33A RAB5C RAB8A RAB8B RAC1 RAC2 RACK1 RAD21 RAD23A RALY RAP1A RAP1B RASGRP1 RASGRP2 RASSF5 RBBP4 RBBP7 RBCK1 RBM25 RBM3 RBM8A RBPJ RBX1 RECQL REEP5 REL RESF1 REX1BD RFTN1 RGCC RGL4 RGS1 RGS10 RGS2 RHBDD2 RHOA RHOB RHOC RHOF RHOG RIGI RNASEK RNASET2 RNF10 RNF125 RNF181 RNF19A RNF213 RNH1 ROCK1 RORA RPL10 RPL10A RPL11 RPL12 RPL13 RPL13A RPL14 RPL15 RPL17 RPL18 RPL18A RPL19 RPL21 RPL22 RPL23 RPL23A RPL24 RPL26 RPL27 RPL27A RPL28 RPL29 RPL3 RPL30 RPL31 RPL32 RPL34 RPL35 RPL35A RPL36 RPL36A RPL36AL RPL37 RPL37A RPL38 RPL39 RPL4 RPL41 RPL5 RPL6 RPL7 RPL7A RPL8 RPL9 RPLP0 RPLP1 RPLP2 RPN2 RPS10 RPS11 RPS12 RPS13 RPS14 RPS15 RPS15A RPS16 RPS17 RPS18 RPS19 RPS2 RPS20 RPS21 RPS23 RPS24 RPS25 RPS26 RPS27 RPS27A RPS28 RPS29 RPS3 RPS3A RPS4X RPS4Y1 RPS5 RPS6 RPS7 RPS8 RPS9 RPSA RRP1B RSBN1L RSL24D1 RSRP1 RTF2 RTKN2 RUNX1 RUNX2 RUNX3 S100A10 S100A11 S100A4 S1PR1 SAMD9 SAMD9L SAMHD1 SAMSN1 SAP18 SARAF SASH3 SAT1 SC5D SCAMP2 SCAND1 SCP2 SDC4 SDCBP SDF2L1 SDF4 SDHA SDHC SEC11C SEC13 SEC14L1 SEC61A1 SECISBP2L SELENOK SELENOT SELL SELPLG SEPTIN1 SEPTIN2 SEPTIN6 SEPTIN7 SEPTIN9 SERBP1 SERF2 SERINC3 SERP1 SERPINB9 SERPINH1 SERTAD1 SETX SF3B1 SF3B2 SFSWAP SGMS1 SGTB SH2D1A SH2D2A SH3BGRL SH3KBP1 SHISA5 SHMT2 SIGIRR SIRPG SIT1 SKAP1 SKP1 SLA SLA2 SLAMF1 SLC1A5 SLC25A6 SLC2A3 SLC38A2 SLC3A2 SLC6A6 SLC75A1 SLC7A5 SLF1 SMAP2 SMARCA2 SMARCE1 SMC3 SMC4 SMC5 SMS SNAP23 SND1 SNRPA SNRPB SNRPD2 SNX10 SNX20 SNX5 SNX6 SOCS1 SOD1 SON SP100 SP110 SP140 SPATA13 SPATS2L SPEN SPINT2 SPN SPOCK2 SPPL2A SPSB3 SPTAN1 SPTY2D1 SQOR SQSTM1 SREK1 SRGN SRP14 SRPK2 SRPRA SRSF11 SRSF3 SRSF4 SRSF7 ST8SIA4 STAM STARD7 STAT1 STAT2 STAT3 STIP1 STK17A STK17B STK4 STXBP2 SUB1 SUMO2 SUPT16H SURF4 SVIP SYNE2 SYNGR2 SYNRG SYT11 SYTL2 SYTL3 TACC1 TADA3 TAF15 TAGLN2 TALDO1 TANK TAP1 TAP2 TAPBP TAX1BP1 TBC1D10C TBC1D4 TBCB TC2N TCERG1 TCF25 TCF7 TCTN3 TERF2IP TESC TFRC TGFBR3 TGIF1 TGOLN2 THRAP3 TIAM1 TIGIT TIMP1 TIPARP TKT TLE5 TLK1 TLN1 TM9SF2 TMA7 TMBIM4 TMBIM6 TMCO1 TMED10 TMED3 TMED5 TMED9 TMEM109 TMEM154 TMEM243 TMEM50A TMOD3 TMPO TNF TNFAIP3 TNFAIP8 TNFRSF14 TNFRSF18 TNFRSF1B TNFRSF25 TNFRSF4 TNFRSF9 TNFSF10 TNFSF14 TNIP1 TNIP3 TOB1 TOM1 TOMM5 TOMM7 TOP1 TOR1AIP1 TOX TPI1 TPM3 TPM4 TPP1 TPR TPT1 TRABD TRAF1 TRAF3 TRAF3IP3 TRAPPC1 TRAPPC2B TRAT1 TRERF1 TRIB2 TRIM14 TRIM22 TRIM38 TRIM59 TRIM69 TRIR TSC22D3 TSC22D4 TSHZ2 TSPYL2 TTC39C TTN TUBA1A TUBB TUBB4B TUT7 TWF2 TXNDC12 TXNDC15 TXNDC17 TXNIP TYMP U2AF1L4 UBA52 UBA6 UBB UBC UBE2D2 UBE2L3 UBE2L6 UBE2V1 UBQLN2 UBR2 UBXN4 UCP2 UGP2 UNC119 UPP1 UQCR10 UQCR11 UQCRB UQCRC1 UQCRC2 USP15 USP47 USP48 UTY UXT VAMP5 VAMP8 VCP VIM VMP1 VPS13C VPS36 WAS WBP2 WDR1 WDR83OS WIPF1 WNK1 WSB1 XAF1 XRCC5 XRCC6 XRN1 YAF2 YARS1 YPEL2 YPEL5 YTHDC1 YWHAB YWHAH ZAP70 ZBTB38 ZC2HC1A ZC3H12A ZC3H12D ZC3H7A ZDHHC24 ZFAND2A ZFC3H1 ZFP36 ZFP36L1 ZFP36L2 ZNF207 ZNF281 ZNF292 ZNF331 ZNF706 ZNFX1 ZNHIT1 ZNRD2 ZNRF1 ZRANB2 ZYX

Column: ART-78-152-s011.xlsx-FindConservedMarkers-Results_of_FindConservedMarkers_i_e_identifies_genes_that_are_significantly_differentially_expressed_in_all_patients
Genes (320): ACTB ACTG1 ADGRE5 AHR ALDOA ALKBH7 ANKRD10 ANXA1 ANXA2 AQP3 AREG ARHGAP15 ARL6IP1 ARPC2 ATM ATP5IF1 BATF BBLN BIRC3 BTF3 BTG1 BTG2 CALCOCO2 CALM3 CAPG CARD16 CASP1 CBLB CCDC141 CCDC174 CCL5 CCND3 CCNL1 CCR7 CD27 CD3D CD4 CD52 CD69 CD7 CD82 CFL1 CKLF CLIC1 CORO1B COTL1 COX5A COX6A1 COX8A CREM CTLA4 CTSC CUL9 CUTA CXCR4 DBI DEF6 DNAJB1 DNAJB4 DNPH1 DPP4 DUSP1 DUSP4 EEF1A1 EEF1B2 EEF1G EIF1 EIF3L EIF4A1 ENO1 ETNK1 FAU FKBP1A FOS FTH1 GADD45B GALM GAPDH GBP2 GBP5 GEM GIMAP5 GIMAP7 GLUD1 GNG2 GPR183 GTF2B GTF3A GZMA HDAC1 HLA-A HLA-DPB1 HLA-DQA1 HLA-DRB1 HLA-DRB5 HLA-E HNRNPA1 HNRNPA2B1 HNRNPA3 HSD17B11 HSP90AA1 HSP90AB1 HSPA1A HSPA1B HSPB1 HSPH1 ICOS ID2 IFI16 IFI6 IGFLR1 IKZF2 IL2RA IL32 IL7R ISG20 ITGA4 ITGB1 ITGB2 ITK ITM2C JAK1 JAML JUNB JUND KDM6B KDSR KLF6 KLRB1 LAIR2 LAYN LCP1 LCP2 LDHB LEF1 LGALS1 LGALS3 LIMD2 LIME1 LTB LY6E MCUB MIF MT-ATP6 MT-CO2 MT-CO3 MT-CYB MT-ND2 MT-ND3 MT-ND4 MT-ND5 MX1 MYADM MYL6 NABP1 NCF1 NDUFB2 NFKBIA NIBAN1 NINJ1 NOP58 NOSIP NR3C1 PABPC1 PASK PDCD4 PDIA3 PDIA6 PFKFB3 PHLDA1 PHTF2 PKM PLAAT4 PMAIP1 PPP1R15A PPP1R2 PRDX1 PRNP PSMA6 PSMB1 PSMB3 PSMB8 PSME1 PTGER4 PTPN1 PTTG1 RAB8B REL RESF1 RHBDD2 RHOC RNF125 RNF213 RPL10 RPL10A RPL11 RPL13 RPL13A RPL14 RPL17 RPL18 RPL18A RPL19 RPL21 RPL22 RPL23A RPL27 RPL28 RPL29 RPL3 RPL30 RPL31 RPL32 RPL34 RPL35 RPL35A RPL36 RPL36A RPL37 RPL37A RPL38 RPL39 RPL4 RPL41 RPL5 RPL6 RPL7 RPL7A RPL8 RPL9 RPLP0 RPLP1 RPLP2 RPS11 RPS12 RPS13 RPS14 RPS15 RPS15A RPS16 RPS18 RPS19 RPS20 RPS21 RPS23 RPS25 RPS27 RPS27A RPS28 RPS29 RPS3 RPS3A RPS4X RPS5 RPS6 RPS7 RPS8 RPS9 RPSA RTKN2 S100A10 S100A4 SARAF SAT1 SCML4 SDCBP SEC11C SELENOK SELL SERTAD1 SH3BGRL SH3YL1 SIGIRR SIT1 SLA SNRPD2 SOD1 SON SORL1 SPATS2L SRP14 SRSF7 STAM STAT1 STK17B SUB1 SUMO2 SYNGR2 TAGLN2 TANK TBC1D4 TIGIT TLE5 TNFRSF18 TNFRSF1B TNFRSF4 TNFRSF9 TOMM7 TOX TPI1 TPM3 TPM4 TPT1 TRAF3IP3 TRAT1 TSC22D3 TUBB TXNDC17 TXNIP TYMP UBA52 UBB UBC UGP2 UXT VIM WDR1 YPEL5 ZFP36 ZFP36L1
